Paper: PMC2858150
Source: Rummagene, which extracts columns of genes from supplementary tables. Genes are given as human symbols even where the study used another organism, and not in the table's order.

Column: 1471-2164-11-194-S2.XLS-Sheet1-Additional_file_2_Comparison_of_fold_difference_values_of_the_most_differentially_expressed_genes_on_Illumina_and_NHGRI_microarrays
Caption: of differentially expressed genes, there were 114 common genes on both lists (Additional file **2**)  Additional file 2Comparison of fold difference values of the most differentially expressed genes on Illumina and NHGRI microarrays. Samples from Coriell-18 set were analyzed in parallel on Illumina and NHGRI microarrays. Intersection analysis of the most differentially expressed transcripts from two platforms was performed, and the expression fold difference (Affecteds vs. Unaffecteds) was calculated for each transcript found in the overlap between the two platforms. See also Figure 4  Click here for file
Genes (107): ACOT13, ACOT9, ACSM3, AGAP4, ANXA11, ANXA2, ANXA4, APOBEC3B, ARID4B, ARL3, ARL8B, ASL, ATP1B1, BAZ2B, BCAT1, C14orf93, CHCHD7, CLIC1, CNOT11, CREB5, CYBRD1, DDAH2, DEXI, DGCR6L, DICER1, DUSP2, DUSP4, DYNLT1, FER, FKBP5, FOCAD, GCHFR, GFPT1, GON7, GRHPR, HADH, HEBP2, HERC5, HLA-B, HMGN4, HOXB2, HSDL2, IFI35, IFI44L, IL17RB, IQGAP2, ISG15, JCHAIN, LGALS1, LGMN, MGST3, MID1IP1, MLEC, MOAP1, MRPL43, MSL3, MSRB1, MXD4, NAGK, NAPA, NDUFA10, NDUFC1, NEIL1, NPAT, NPC2, PALM2AKAP2, PARP12, PCBD1, PLIN2, PLP2, PNMA1, POLR3D, POU2F2, PRDX4, PTER, RAB31, RASSF7, RIT1, RNASET2, RTKN, SAT1, SERPINB1, SGCE, SIDT2, SLC20A1, SLC2A5, SLC44A1, SLC44A2, SMARCA2, SNX10, SNX3, SOX9, ST7, TAF1B, TARBP1, TCN2, TLE3, TMEM123, TMEM243, TOM1L2, UBE2L6, UBR7, VIM, WASHC3, ZDHHC7, ZFAND6, ZNF544

Column: 1471-2164-11-194-S4.XLS-Sheet_1-Additional_file_4_Leading_edge_analysis_identifies_transcripts_that_are_most_frequently_present_in_the_significant_gene_sets
Caption: Table **4**  Additional file 4Leading edge analysis identifies transcripts that are most frequently present in the significant gene sets. Leading edge analysis of significant GSEA gene sets was performed, and the transcripts were ranked by the total number of times they are present in statistically significant gene sets. See also Figure 5  Click here for file
Genes (45): APEX1, DDX47, DDX50, DIMT1, DKC1, EEF1B2, EIF3D, EIF3E, EIF3H, EIF3L, EIF4B, FBL, HNRNPR, ILF2, MTIF2, NAP1L1, NOL11, NOP56, NUCLEOLIN, PMPCB, RACK1, RPL10A, RPL11, RPL12, RPL13, RPL14, RPL15, RPL22, RPL35A, RPL7A, RPS15, RPS16, RPS17, RPS2, RPS3, RPS4X, RPS8, SNRPD3, SRRM1, SRSF2, SRSF7, TARDBP, TRA2B, U2SURP, UXT

Column: 1471-2164-11-194-S4.XLS-Sheet_1-Unnamed_3
Genes (70): ANLN, ASPM, ATAD2, AURKA, AURKB, BIRC5, BUB1, CCNB1, CCNB2, CDC20, CDC45, CDCA3, CDCA5, CDCA8, CDKN3, CENPA, CENPE, CENPF, CKS1B, CKS2, DLGAP5, DNAJC9, DTL, EZH2, FBXO5, FEN1, FOXM1, H2AZ1, HMGB2, HMMR, KIF14, KIF20A, KIF22, KIF23, KIF2C, KIFC1, KNTC1, LMNB1, MAD2L1, MCM2, MCM3, MCM4, MCM7, MELK, MYBL2, NCAPD2, NCAPH, NUSAP1, PCLAF, PCNA, PLK4, POLD1, PRC1, PRIM1, PTTG1, RACGAP1, RANBP1, RFC4, RFC5, RPA3, RRM1, SMC2, SMC4, SPAG5, TIMELESS, TOP2A, TOPBP1, UBE2S, UBE2T, ZWINT

Column: 1471-2164-11-194-S4.XLS-Sheet_1-Unnamed_6
Genes (64): AK2, ANLN, AURKA, AURKB, BIRC5, CCND2, CDC20, CDC25A, CDC45, CDC6, CDC7, CDCA5, CDCA7, CDCA8, CDK2, CDKN1A, CDKN3, CENPE, CHAF1A, DCK, DLGAP5, DNMT1, E2F1, EZH2, FEN1, H2AX, KIF22, KIF2C, KNTC1, LIG1, MCM2, MCM3, MCM4, MCM5, MCM6, MCM7, MKI67, NASP, NCAPD2, NOLC1, NUSAP1, PCLAF, PLK1, POLE, PRC1, PRPS1, RAD51, RBBP4, RCC1, RFC3, RFC4, RPA1, RPA3, RRM2, SMC2, SNRPD1, TFDP1, TMPO, TOP2A, TPX2, TYMS, UBE2C, UNG, ZWINT

Column: 1471-2164-11-194-S4.XLS-Sheet_1-Unnamed_9
Genes (47): ACSL1, ADAR, ADGRE1, AIF1, APOL1, B2M, CCL4, CCR1, CTSS, EPS15, EPSTI1, FGL2, HLA-A, IFI35, IFI44, IFI44L, IFI6, IFIH1, IFIT1, IFIT2, IFIT3, IFITM1, IFITM3, IL32, IRF7, JCHAIN, LGALS3BP, LGMN, LY6E, MMP7, MX1, MX2, NMI, OAS1, OAS3, OASL, PARP14, PLSCR1, PPP3CA, S100A4, SAMD9L, SAT1, TAPBP, TCIRG1, TNFAIP2, TRIM21, UBE2L6

Column: 1471-2164-11-194-S4.XLS-Sheet_1-Unnamed_12
Genes (54): AIF1, ALDH2, ARRB2, C1QB, C1QC, CD14, CD302, CD68, CFB, CFP, CHST15, CR2, CTSS, CYBB, F2R, FCGR2A, GSR, HCK, HCST, HEXB, HMOX1, IGSF6, KMO, KYNU, LILRB3, LRP1, LY96, MARCO, MBNL2, MCL1, MFHAS1, MS4A7, NCF2, NPR2, P2RY13, PILRA, PLA2G7, PLPP3, PLXNC1, PTPRC, RHOG, RNF130, RRAGA, SAA2, SLC16A6, SLC40A1, SPIC, SULT1A1, SYNRG, TACSTD2, TBXAS1, TLR1, TYROBP, VWF

Column: 1471-2164-11-194.nxml--Gene
Caption: which were either statistically significant by t test or in an intersection analysis (Table **3**)  Quantitative PCR validation of microarray data for select human and mouse genesAUTS2C11orf75RAB31DUSP4AKAP2CNKSR3IFI6CHURC1GSG2EGLN3MGST3POMCAytl2Crip1PecrZfp36l1Dusp4Cxcr3Gsg2IgtpInpp5kRnf43
Genes (12): AUTS2, CHURC1, CNKSR3, DUSP4, EGLN3, HASPIN, IFI6, MGST3, PALM2AKAP2, POMC, RAB31, SMCO4

Column: 1471-2164-11-194-S1.XLS-Sheet1-Additional_file_1_Intersection_analysis_of_Coriell-18_ECACC-6_and_Nf1-Mouse-12_expression_datasets
Caption: of the top ~5% of transcripts from the three groups (Figure 3; Additional file **1**)  Additional file 1Intersection analysis of Coriell-18, ECACC-6 and Nf1 -Mouse-12 expression datasets. The most differentially expressed genes (top 5 per cent) from the human and mouse sets were used for intersection analysis. The results of a pair-wise and three-way intersection analysis are shown. See also Figure 3  Click here for file
Genes (20): ACO1, ACOT13, ANXA2, ASL, BAZ2B, C1orf54, DHX58, DUSP4, GCSAM, IFI35, LGMN, LPCAT1, MAP3K4, MTPAP, NEIL1, OSBPL3, PRKRIP1, SLC39A11, SYT11, UBP1

Column: 1471-2164-11-194-S1.XLS-Sheet1-Unnamed_1
Genes (28): ADAM19, C12orf57, CBLB, CD48, CDK2, COMT, CRIP1, DHRS1, DIAPH3, DNASE1L3, DNMT1, DUSP4, FAHD2A, GLIPR2, GMPS, GUSB, KYNU, NREP, PECR, PLK3, PTK2, RTN4, SLC7A5, SNRPA1, SSR3, SYNGR2, ZBTB32, ZFP36L1

Column: 1471-2164-11-194-S1.XLS-Sheet1-Unnamed_2
Genes (54): ARL3, AUTS2, CIAO2A, CLDN12, CNKSR3, CNOT11, CYSLTR1, DENND5A, DGLUCY, DUSP4, ENOSF1, FRMD4A, FUCA1, GALNT2, GCFC2, GCHFR, GHDC, GON7, GPER1, GSE1, IFIT1, IL17RB, IL18R1, IMPDH2, KRAS, KTN1, LEF1, MPHOSPH6, MRTFA, NAGK, NR3C1, PBX3, PLCL2, POGZ, POLR2E, RAB31, RTKN, SAT1, SCAF8, SERPINB1, SIGIRR, SLAIN1, SMCO4, SOX9, SYTL3, TARBP1, TCF7, TCN2, TMEM123, TMEM273, TTC39C, TWSG1, VRK2, WDR91
